Gene lists read by software from the paper's tables and supplementary files (Rummagene). Names were converted to human gene symbols, whatever the organism studied; row order is not kept.

Genes (302): ABCF1, ABHD10, ABLIM1, ACADVL, ACOT9, ACSL3, ACTB, ACTR1A, AFG3L2, AGFG1, AIFM1, AK2, ALX4, AMOT, ANAPC1, ANK3, ANP32B, AP2S1, ARF1, ARHGAP5, ARID3A, ATP1B1, ATP5MF, ATP5MG, BABAM1, BAIAP2, BAP1, BAZ2B, BBX, BCAP31, BCORL1, BRI3BP, BRK1, CALD1, CAPZA1, CCDC137, CCDC71, CCNA2, CCNB1, CCNB2, CCNH, CD2AP, CDCA7, CDH2, CDK1, CDK12, CDK8, CDKN2AIP, CDX2, CENPB, CHCHD2, CHLSN, CISD2, CKAP4, CLINT1, CLP1, CLTC, COPS5, COPS6, COPS7A, COPS8, COX5A, CRAT, CREB5, CT45A2, CYB5R3, CYP51A1, DAG1, DARS1, DBT, DCTN1, DHCR24, DHODH, DIAPH2, DNM2, DNTTIP1, DYNLT3, EDC4, EDF1, EIF4G1, ELOA, EMC2, EMSY, ENAH, ENY2, ERAL1, ERCC2, ERCC3, ERCC4, ESYT1, EXOC3, EXOC4, FANCD2, FARSB, FECH, FHL1, FKBP8, FLNA, FLOT1, FLOT2, FLYWCH1, FNDC3A, FSAF1, GABARAPL2, GLG1, GOLGB1, GPATCH1, GPKOW, GPS1, GTF2F2, GTF2H3, HACL1, HACL2, HADH, HBS1L, HIC2, HK1, HMGB3, HSD17B11, HSDL2, HSPE1, HTATSF1, ILKAP, INTS15, INTS3, INTS6L, IPO4, IPO5, IQGAP1, IRF2BP1, JADE1, KDM4B, KDM5B, KHDC4, KLC2, KMT5C, KTN1, LAMTOR5, LDB1, LDHA, LIMA1, LRRC47, MAGEA11, MALSU1, MANF, MAP1LC3B2, MAP7D2, MARCKSL1, MBD4, MBIP, MCTS1, MED10, MED29, MED6, MLEC, MORF4L2, MPRIP, MRPL13, MRPL15, MRPL20, MRPL44, MRPL50, MRPL53, MRPS10, MTDH, MTHFD2, MYBL2, MYO6, NAA10, NAA25, NABP1, NACA, NAPA, NCLN, NCOA6, NDC80, NDUFA10, NDUFA5, NDUFA8, NDUFA9, NDUFAB1, NDUFS1, NDUFS5, NDUFS8, NDUFV1, NDUFV2, NELFE, NOP9, NOVA2, NPAT, NPLOC4, NTHL1, NUDT19, PALM2AKAP2, PAM16, PAWR, PAX6, PCLAF, PCNA, PDIA4, PDIA6, PDK3, PDS5B, PGD, PGK1, PGRMC2, PHF12, PIAS4, PIN4, PIP5K1A, PITRM1, PKP2, PLS3, PMPCA, POLA1, POLB, POLD2, POLE3, POLRMT, PPIL2, PRDX3, PRDX4, PREB, PRKAR2A, PRR12, PSMA3, PSMB1, PSMB5, PSMD11, PSMD3, PTBP2, PTK7, PTPN11, RAB11A, RAB14, RAB7A, RAI14, RAP1A, RBM33, RER1, RFX5, RHOA, ROCK2, RRBP1, SAGE1, SALL1, SARS1, SCYL1, SDF2L1, SDHA, SEC24B, SEC24C, SEC61G, SEC62, SGO2, SLC12A2, SLC25A4, SLC2A1, SLC4A1AP, SNTB2, SNX6, SPTAN1, SPTBN1, SRP19, SRP54, SRP68, SRPRA, SSR1, STK26, STX4, SUN2, SUPT3H, SUPT7L, TAF9, TASOR2, TBL1X, TIMM8A, TMED9, TMLHE, TOMM22, TOMM34, TOMM70, TP73, TXLNA, UFD1, UPF3B, UQCC1, UQCR10, VEZF1, VPS29, VPS36, VPS45, VPS72, XPO5, YAP1, YME1L1, ZBTB2, ZC3H10, ZNF318, ZNF518B, ZNF639, ZW10
Column: FSB2-39-e70720-s001.xlsx-Sheet1-Differential_proteins_from_chromatin_binding_proteomic_analysis

Paper: PMC12181813
